Paper: PMC9691963
Gene lists read by software from the paper's tables and supplementary files (Rummagene). Names were converted to human gene symbols, whatever the organism studied; row order is not kept.

Column: Table3.DOCX-0-Antibody; Table2.DOCX-0-Gene_Name
Caption: Click here for additional data file
Genes (5): PFDN4, GAPDH, VBP1, PFDN2, PFDN1
